Source: Rummagene, which extracts columns of genes from supplementary tables. Genes are given as human symbols even where the study used another organism, and not in the table's order.

Genes (8): C12orf57 C2 C3 C4A C5 C6 C7 C9
Column: 41598_2022_Article_16498.nxml--No
Caption: (AVOA)37, and Artificial Gorilla Troops Optimizer (GTO)42, are considered for this comparative study. Table **18**  Summary of the CEC 2019 test functionsC1C2C3C4C5C6C7C8C9C10

Paper: PMC9300628
